Paper: PMC12569152
Source: Rummagene, which extracts columns of genes from supplementary tables. Genes are given as human symbols even where the study used another organism, and not in the table's order.

Column: 42003_2025_8980_MOESM5_ESM.xlsx-fig_s_5-Unnamed_1
Genes (8): CCL2, CCL5, CCR2, CCR5, CX3CL1, CXCL1, CXCL2, KRT8
